Paper: PMC6467871
Source: Rummagene, which extracts columns of genes from supplementary tables. Genes are given as human symbols even where the study used another organism, and not in the table's order.

Column: 41598_2019_42025_MOESM5_ESM.csv--KEGG_gene_name_1
Caption: supplementary dataset 3
Genes (1752): RGL1, AK6, DICER1, SIAH1, SUV39H1, MOGAT2, CDK14, PRKCSH, GZMB, GBA2, MTOR, PIK3C3, PI4KB, ZFYVE9, RBSN, MT-ND4L, SRSF2, PEX1, GNPNAT1, HGS, CD63, TSG101, PIGM, SKP1, PGLS, PTGES2, PIGG, SNRPD3, CAV3, POLR2B, ZMPSTE24, CHPT1, CALB1, EXT1, ADAM17, ACP2, RBX1, GNPTAB, TAF3, MTFMT, CTSB, RBM25, STRAP, RAN, ASPSCR1, EIF4B, MT-ND1, SNUPN, DDX39B, LRRK2, RUVBL1, SRSF10, UBE3B, KLF4, APC2, PTPRF, GCNT1, RASGRF1, APRT, TPI1, SMAD4, EIF4EBP1, GRIK4, GP5, OTX1, HCRTR2, CSNK1E, POLR2A, CAMK2B, RAP1B, CUL3, CDK5, CDK1, CARNMT1, XPA, SRC, MUS81, SLIT2, HPD, NARS1, ATF6, ACER3, NF1, CFL1, PSMA7, M6PR, TRIP12, ELK1, PTPN2, ABCB8, PSMC5, RNF5, DDC, SCP2, STXBP1, SYMPK, GATM, HSD17B10, DNAL4, L1CAM, RXRA, CSK, RMI1, ARF6, KYNU, COX10, YARS1, ABL1, STX16, NDUFS6, LSM6, LAMC1, DOT1L, HERC1, FLAD1, LEF1, PPP1R12A, IARS1, NSD1, MMUT, CTNS, DNMBP, DNAJC3, ALDH5A1, KSR2, MECR, NNT, SIL1, HNF4G, PBX1, SDS, ERLEC1, ERCC3, NLK, DDX6, SRP68, MCOLN1, DLST, WWP1, ARAP3, CAB39, SIRT3, PSMC3, PFKFB2, MGAT2, SRD5A1, QDPR, SNRPA, INSR, NAPA, SSTR4, MGAT1, STRADB, DGAT1, MED12, ORC1, AJUBA, NOB1, ALDH18A1, SLC17A5, PSMD14, DAO, ALYREF, CDC16, UPF3A, CACNA1D, EDC4, SSR1, NDUFS1, SHPK, IVD, POLR2I, CTSL, RBM17, PATL1, EXOSC6, PPIE, FZD4, CYP3A4, PDE4A, CNDP2, ERG, SEC61G, SF3A1, COX11, MDN1, FIP1L1, HDAC6, SRSF7, MLST8, GRPR, TBL3, PRMT1, DKC1, PLRG1, TTK, MAP2K2, PSME3, CUBN, PIGT, SLC6A4, SART1, PHOSPHO2, ISL1, RNF41, AQR, NCAPG, HERC4, DDX42, UBE2N, ACE, POLR2D, DCTN2, KAT2B, SOD2, LSM3, UBE4A, PEX5, EEF2K, PPIL2, RAE1, DERL1, PRKCD, NPC1, GLCE, ARPC5, STX18, SEMA3B, PTDSS1, PSMB6, CYCS, SGPP1, UBE2Z, CYC1, CRYL1, PEX2, LSM2, SYK, KMT5A, HBS1L, SLC40A1, NDUFB5, STX6, SLC10A1, XRCC6, FOXO3, PLOD1, SNU13, GGPS1, ATOX1, USP8, GALC, RAC1, PYM1, ABCC4, ARHGEF26, CREB1, GRIN1, HTR7, PCCA, CPS1, RUNX1T1, SBDS, BCL2L1, REV1, TMEM37, RNASEH2A, POLR3A, STIP1, ELOC, ENTPD4, EXOSC7, PIGP, CCN2, DNAJB11, CDK7, LDLRAP1, FARP2, MAP3K13, U2SURP, FNTA, EYA1, USP7, DCTN4, NEUROD1, DLAT, FANCM, GOSR2, GRIN2B, TAF2, VAMP7, MCEE, POLR3K, CCNT1, DNM1L, SNRPG, CDC25C, FGFR1, SMC4, OGA, WNT4, CHMP2A, KEAP1, NMUR1, GRIK2, HSP90AB1, DHDDS, OXCT1, CNOT1, CAMK1, LLGL1, SMG7, TRPA1, PSAP, PLEKHG5, SDHB, ERCC1, B4GALT4, ATG5, HADHA, XYLT2, PRPF8, GNPTG, ARPC3, BRAP, SYF2, MAP2K3, VAPA, AASS, CLCA2, MGLL, EIF3D, ADCY8, CYP46A1, DNAL1, ELOVL1, DPM3, UBC, MSMB, PPM1B, HDAC11, CSNK2B, PTPN1, PSMB4, RAD50, IQGAP1, CPE, BCAP31, ARPC4, CMPK1, CNOT10, CPSF2, ADCY1, ONECUT1, SMAD1, F8, SELENOI, VPS35, NUP93, MPDZ, LSM5, GCNT2, ROBO3, AGA, DNAJC1, POLA2, CHRM1, SLC16A10, MPG, MRAS, MSH2, GLDC, CPEB1, LCAT, ARHGAP5, BCAR1, MT-ND6, DCTN5, GAR1, CTSF, TUBB, SDHA, POLE2, HTR4, FRMD6, ACAA2, POLR2J, CHMP1A, DIAPH3, ABCG2, GLRA2, DHRS4, SPG21, NCK1, NCBP1, NAGS, AGXT2, CDH1, NDUFS3, GPHN, PSMF1, SSU72, WARS1, RAD1, HGD, EPHA4, EP300, PRKDC, UBE3A, OPLAH, GAA, MCM7, PSMA5, SYNGAP1, THOC7, AFMID, MRE11, CWC15, MBL2, DNA2, CSTF1, L3HYPDH, CDC40, ACMSD, NDUFS4, CPT2, HADH, PTPRR, SRP54, EGR3, POLR2L, DDX20, TCF7L2, CDO1, FUT4, MYLK, EIF4G1, DIAPH2, RAB10, PHF5A, HADHB, NCKAP1, MAN2B1, DMGDH, CPT1A, TRPM2, PCF11, SOX2, VAV1, DDX5, PCNA, VPS25, AK3, ABAT, PIGB, CASP7, SIX1, POLD2, RNASEK, HMGCR, PDE7A, SHC1, RFXANK, NDUFV1, PPCS, FUT8, RAPGEF4, NCOR1, MDH2, NDUFS2, GOT1, GLI3, TFG, MAP4K4, EPS15, SMG1, BMS1, MMACHC, CFD, ROS1, SDHC, MPV17, UBE2J1, RXFP1, ABCD2, TOLLIP, NUP107, HHEX, CS, HSF1, ABCD4, PREB, UPF2, RUFY1, GOLPH3, SKIL, PSMC4, SPR, OPRL1, MAP2K5, ERO1A, NDUFB10, SF3B6, BCAS2, PIGZ, SNRPB2, DAPK1, NUMBL, ROBO1, SLC22A7, COQ2, EGR2, RCE1, SNRNP27, MAP2K7, KRAS, SFRP1, CHRNA4, SAP18, SLC5A7, IHH, TBX3, EIF5B, PRKCI, VDAC1, DHX38, GLA, STK36, CNGA3, MMP16, NSF, APEX2, XIAP, ATG3, BHMT, CPSF4, RIMS2, PLK1, PLK4, PI4KA, NDUFA5, VARS1, PIGO, DDX3X, SLC30A1, DCP2, KPNB1, RRM1, NPC2, PPP5C, DIS3L, UBE4B, NRCAM, ATR, ACIN1, FTH1, LSM4, MCM5, HSBP1, AGXT, ITGAV, MOCS3, BET1, FTL, CA2, CUL5, OTUB1, PRUNE1, CYP2U1, AGPS, NPY2R, GGCT, SIRT1, ALG6, GPAA1, HS6ST1, SELENOS, THOC3, ROCK1, PXN, C1QBP, RYR2, MAP3K7, SEC62, NTN1, FURIN, SRP14, TERT, MAP2K4, RNGTT, EEA1, TRAF2, RAB1A, OGG1, NDUFA13, RAB9A, SVIP, APP, ARHGEF7, HSD17B12, EIF3E, ADCY2, DCPS, PSTK, GLRB, STAMBP, RAD54L, NDUFB7, RAD51C, RERE, ABHD6, NDUFA6, AGFG1, STX5, UQCRFS1, DDB1, PDCD4, STIM2, CACNG2, PRPF38B, ACY1, EXTL3, HYKK, LEMD3, ABCD3, LIPE, KCNQ1, SMC1A, CAD, CARS1, MT-ND5, DHX8, PQBP1, THOC1, PSMB5, FLNA, DBH, EIF3F, POLN, LPGAT1, SMPD4, TACR3, POLR2E, PSMA3, LRRC4B, GNMT, GANAB, EIF2AK3, SORT1, SEPSECS, NFYC, PDPK1, PHKG1, STK11, CPB2, SUOX, UAP1, VCP, ME2, SF3B3, CRHR1, BRIP1, NUP43, GNAS, AMFR, CBL, BLM, MGAT5, NFYA, FDPS, SRPRA, SCLY, USP10, PGAM5, WASHC1, CHRNA7, MAPKAPK3, DHDH, IFI30, SF3A2, CDK9, AK9, ALG12, SNAP25, TPR, FNTB, EHD1, TGFBR1, KCND2, WDR82, ACADVL, EIF2B4, PUF60, B3GALT1, CD209, FARSB, PRKG1, EIF3I, ORAI2, ALG8, CACNA1G, PRMT5, VPS4A, CDC45, PSEN1, RRM2, ORC2, PCCB, FGFR2, PDIA6, MOCS1, TRAF1, NOP58, NUP54, PROM1, PRODH, HPGDS, PTCH1, CAPZB, B3GNT5, CD9, SMARCAD1, TRAM1, EXOSC10, OTUD5, PDIA3, NUP205, DBT, PPEF1, WBP11, BUB3, STAT5B, ITGB1, DMD, FOLR1, P2RX5, RPP25, GIT2, PNPLA2, CHEK2, NUP210, PPP4C, ARHGAP10, UBE2K, GRM5, DOCK1, PGD, GPI, CHERP, AGRN, SIK2, TRAF3, NUCLEOLIN, LIG4, CPSF1, PTGES3, SLC2A1, TRPM8, GNB5, HGF, ECHDC1, PRKG2, RAB4A, ITPA, COQ6, CD37, EIF6, ALG2, NAGA, CLTA, RFX5, PIN1, RNPS1, PCYT1A, TAF4, GEMIN2, GBF1, TYR, AARS1, SNRPF, AP2S1, SLC1A2, A2M, SETDB1, PARN, ELOVL4, GALR1, KMT2C, PLAA, POLK, DARS1, NAE1, LDLR, B3GALT2, PAN3, PDSS2, BUD31, MT-CO3, MAPK8, SND1, DCLRE1C, HAT1, MEN1, PXMP4, SREBF1, MAP3K3, SCNN1B, ACADL, EME1, MDH1, PAPSS1, GUCY2F, MUTYH, SNRPA1, TAF13, NDUFA9, NCAPH, SPHK1, HLCS, CHRM3, U2AF2, APAF1, TOB1, GLG1, DPYS, GALR2, SETMAR, IDO1, EIF1, BIRC5, ABCG1, GRIA1, FCF1, DNM1, PEX10, SF3A3, NDUFS7, HNRNPK, EPHA8, CPA2, PIAS1, ELOVL3, OTC, KLC1, NR4A2, VPS45, BCR, APBB1IP, CTSA, GIPR, SYT1, NCBP2, EOGT, SNRPD1, APEX1, EIF2B2, KIDINS220, TAF5, SRP19, LMAN2, AGK, INPP5D, RASGRF2, EIF2B1, IPMK, CCNH, SNRPC, PDE6D, POLR2G, GTPBP4, PIGA, UBE2I, ATP2A1, ABCB1, UTP18, ALG13, FEN1, RAB11A, ETV4, PRKCE, EIF4EBP2, PLA2G6, FPGS, ERCC2, CALCRL, FARSA, CAV1, PIPOX, TF, TPM1, PLOD3, NEDD4, NAGK, EIF2S2, EGFR, DHODH, CHMP5, ATM, TAT, UBE2O, HYOU1, ERN1, CPSF3, MOS, USP39, EIF2AK4, TRAF6, IDE, MTHFD1, B4GALT7, ENAH, RNASEH2B, POLE, ARAP2, PMS2, CHPF2, AOC1, ADPRM, A4GALT, CYLD, HSPA5, UBA1, PRPF6, LDB1, DNAJB12, TAF1, MVD, GPT, ARNT, UBE2G2, SORD, NOP10, RORB, FBXW7, TFAP4, B4GALT3, WASHC5, PSMD13, PGP, COQ3, PIGC, NPR1, PRKAA2, PTH2R, ABLIM1, RIMS1, SLC3A1, CA4, ENPP6, NAT10, CBR1, MED14, PDCD6IP, ITPK1, PSMB7, DRD3, ERCC8, SKIC2, CTU2, TH, CTSV, RAB2A, ATG16L1, KCNK3, IST1, RAD54B, GRIA2, KMO, SNRNP40, SMPD2, BRCA2, SNW1, GPC4, AFDN, INPP4A, TRIP10, TCERG1, CCS, ADPGK, COX17, GNAQ, PTEN, CHMP4A, PWP2, ACLY, TRRAP, UQCRC1, ALG5, DHCR24, CD81, ROCK2, SEC13, EDEM3, UBE3C, PAF1, XRN1, EIF5, ANPEP, GRIN2A, PIGQ, PSMB3, EIF3C, ACVR2A, SLC5A6, PSMD2, DNAI2, RAB5C, TLX3, G6PD, SNRPE, SDC2, UBE2L3, SMNDC1, VPS36, FANCI, PPM1D, PREP, PDHA1, KIF23, RARS1, ECH1, NUP153, SIRT6, CDC23, LARS1, VDAC2, MBOAT7, PIK3R4, EPHX1, MOCS2, KCNN3, ANAPC10, TIGAR, CCNB1, PCGF3, KMT2E, HTT, ORC4, NODAL, PTGS1, NAPEPLD, SLC25A10, SLC15A1, PLA2G15, BNIP1, LIPF, TAF7, TRHR, LETM1, CUL2, UBE2M, MEF2C, PIM1, NDUFS8, SLC9A1, PSMD3, UXS1, MTHFS, SUFU, THOP1, AIFM1, PRLHR, SHANK2, ACP5, ABCC3, STX12, HS3ST1, RCL1, NOS1AP, MSN, PRCP, XAB2, ADRA1B, ACOT8, ECSIT, CROT, RASAL2, KDM6A, WNT2, BEST2, ABCA1, HS3ST2, SF3B5, TRAF5, EIF3G, EEF2, EIF4E, BTK, UPB1, HSD17B4, PSMA6, VPS28, SLC6A1, SPCS2, MAP4K3, SPCS3, XPC, CLTC, CASP3, URM1, SEC63, IMP4, NHP2, LIMK2, EXO1, NDUFAB1, RFK, PELO, BAIAP3, PEX12, ERCC6, POP1, ARPC2, MAPKAPK2, SKIC8, UBE2S, AURKA, ELOB, CHMP2B, NMUR2, B3GALNT1, XRCC5, RNMT, TOMM40, RCAN1, AP1B1, PAK5, SAE1, EIF2AK1, HIBCH, PLOD2, ALG14, CACNA2D2, MAGI1, EEF1A1, OGT, GCLM, POLD1, NOP56, LSM7, PRPF19, AGPAT5, ADO, RALA, MED1, EIF2B5, EGR1, UFD1, EPRS1, LSM1, LHPP, ARF1, GNAT3, UQCRC2, WAS, PGM3, PRPF4, MCM3, PPIH, ZIC2, TPCN2, NDUFV2, COX15, GRHPR, LAMB1, ELMO2, MAP2K1, PDHX, NUP155, RBL1, CNOT6, AXIN1, KCNQ5, SLC26A6, CKS1B, NDUFB8, SLC5A1, RHOA, DDX46, HCN2, RANBP1, SNAP29, EMG1, ACACA, PALS1, RANBP3, MTMR14, MAP3K1, TFDP1, FUCA1, IDH1, PRPF3, PIAS4, DRD2, PRKCA, RAD51, FABP4, PIGV, PIGU, SIX4, GOT2, MAPK7, COX5A, CHAT, MYL6, MBTPS1, BCKDHA, PSMA2, SPO11, THOC2, AGL, NUDT19, MAPT, MCM4, THOC5, ERCC5, PARK7, ANAPC11, HIP1, SRPRB, ASAH2, SF3B4, GABARAP, MOGS, MT-CO1, KARS1, PSMC2, CLP1, PIK3C2A, SIN3A, LIPT1, PAN2, NUP98, CTNNB1, GCH1, NR2E1, FYN, HMGB1, RGS3, RBM8A, MAX, PTPN11, POLR2K, LRRC4, APC, PGAP1, MGRN1, UBXN6, SNRNP200, MT-CO2, BECN1, DAXX, NUDT16, TBP, GCDH, UNG, PSMD4, HNRNPUL1, HARS1, PCLO, MLX, ALG9, FXN, RPN1, NOG, POLA1, EIF3H, GLYCTK, ETF1, RANBP2, DVL1, POLR2F, MT-ND4, NMBR, CNOT4, SNX4, NUP35, STAM, GLB1, CLCN2, DNAJA2, HUWE1, PPOX, RAB8A, SRR, MIOX, ADAR, LYPLA2, FAN1, AQP1, P2RX4, AGAP2, CALCR, NAMPT, FOXA2, SCARB2, KLK15, HAAO, UBE2A, PSMC6, C1D, TSPO, PIGW, ADI1, LIPA, FANCD2, CHRNA10, ENDOG, CDC7, RDH12, INPP1, CNOT3, DCTN6, ILK, CDK5R1, NUDT9, RACK1, PPP1R3A, DNAJA3, RIOK2, GSR, ACHE, SSR2, CPOX, SRF, WEE1, RPA2, ERP29, DDX23, HEATR1, EXOSC9, CLN5, UBE2G1, PCYT2, SNRNP70, AXIN2, H2BC21, SOCS4, ABCG4, RUNX2, ADAM10, CCDC6, CHD4, AQP3, PSMA4, LSG1, MX1, SOD1, CTNND1, FAAH, FADS1, VAMP2, ATG101, SETD2, DNAI1, NIT2, PAFAH1B1, MLH1, PSMA1, UBE2H, EXOC4, IMP3, XPO5, NDUFA2, PC, MLYCD, MBTPS2, TPMT, PEX6, PSMD11, POLR2H, STX17, PSMB1, CACNG5, ERC1, LCLAT1, WASHC4, CACYBP, CAMKMT, HES5, TAF10, TAF6, SLC52A3, CDC37, GCLC, GTF2B, FAH, LITAF, YKT6, CNGA1, SLC33A1, DAB2, DHX16, CANX, ATP2A2, THRB, TOP3A, SSTR2, RAB7A, KCNMA1, NKX6-1, VCL, GPR50, VPS26A, PAK1, P4HB, SGK3, SSR3, AASDHPPT, SMC2, EPB41, UGCG, KAT5, VPS29, FLI1, RASSF5, POLR2C, SLC18A3, NGEF, GNB1, U2AF1, CTTN, SRP9, PDSS1, CNOT2, CAMKK2, UGP2, PEX3, PIGS, GRAP2, CD2AP, TECR, TARS1, ACVR1, TELO2, PSMD1, BACE1, NAGPA, MSH6, BIRC6, B3GAT3, COX6B1, PSD, SLC2A5, CASK, DPAGT1, GNPAT, SGPL1, MAP9, ABCA5, COQ7, DNAJA1, DCTN1, CUL1, PGM2, HOMER1, MCAT, IFIH1, GNAO1, SRP72, SLC10A2, TSPAN7, RBM22, CSTF3, ADCY5, WASF3, MRPS7, RAPGEF2, PIKFYVE, COQ5, ORC5, SLC44A1, NKX2-2, NPLOC4, GYS1, DEGS1, UPF1, DNASE2, UBR4, CD200, TRIM71, PHOSPHO1, VAC14, POLR1C, CTSD, NFYB, POLR3B, RAP1A, GRB2, SLU7, ETNPPL, TFPI, AUH, UBL5, CCKAR, ALG10, CACNG7, WDR36, PRPF31, PLCG1, EZH2, SNAI2, GSN, CLTB, TAF11, ALG3, SDR16C5, RIOK1, EEF1D, XPOT, SNRPB, MINPP1, RHO, VIM, PIGK, EIF3B, SLC6A3, HERC2, ERCC4, SEC61B, TRIM37, PLB1, PTDSS2, ACADS, PSMC1, AKT1, DCXR, SF3B1, CHMP6, UBE2J2, BRAF, VTI1B, DLD, POLH, CRHR2, RAB3A, ALG11, SEC61A1, PHAX, KRIT1, LIG1, MCRS1, GART, FAHD1, MCM2, SYVN1, TCF7, YWHAE, CBR3, ICMT, NCAM1, SHOC2, ECHS1, ALDH7A1, CAV2, KLKB1, PSMB2, GPCPD1, RFC1, HMMR, ECI2, NDUFB9, VWF, RANGAP1, LTA4H, FTCD, EDEM2, NMNAT1, PARD3, MYL9, PKN1, NPAS4, NBN, AP1G1, CREB3, G6PC1, NMD3, PIGL, DPP4, B3GNT3, SUGT1, TBK1, EEF1G, RPA1, NUDT21, DHCR7, SEC24B, AP3D1, PTH1R, ST14, GPD1, NCALD, XRN2, TXNL4A, ITGA8, TRPV6, SCRIB, THOC6, ZYX, DBI, BCO1, ORC3, AQP4, MMP9, B3GLCT, IFT57, ALG1, MRPS18B, NUP62, PAX6, MEIS1, PEX19, CALR, OGDH, SARDH, EIF3A, CDC27, ASH1L, DPYD, ITGA3, POLR3H, NCSTN, EXOC2, FOS, NDUFA12, PPIL1, SRRM1, PKD2L1, KMT2A, DAD1, XRCC1, RASGRP3, CTH, PSMD6, PABPN1, ABCB10, EFTUD2, SNRPD2, SLC9A3, DHX15, CACNB2, PPP2R3A, PTPRN, HGSNAT, UMPS, ATP1B1, PIGN, ELOVL7, SMC3, CLN3, PSMD8, CDIPT, STX7, CLCA4, GSK3B, PRDX6, TGS1, MNAT1, SMG6, FHIT, ATG7, EIF2S1, COASY, EIF2S3, SF3B2, CASP8, CSTF2, GM2A, DPM1, UBA3, NDST2, STUB1, TWIST1, B3GALT5, PDHB, ACADSB, ALDH9A1, DNAJC5, ATP6AP2, C1GALT1, MT-CYB, PSMD7, CNOT9, RAPGEF1, LSM8, TRAF4, EXOSC4, CACNA2D3, FHL2, PRPF18, SLC31A1, UBR5, WBP1, ITPR1, VTA1, CTNNBL1, EZR, PDIA4, XPO1, PAICS, VKORC1, ATXN3, NRG2, ISY1, ADRA2B, PSMD12, SNF8, MECOM, STK3, MED13, NDUFA8, DLG1, PRPF38A, SPCS1, BCKDHB, CTSC, EDEM1, PTPA, RBPJ, EXOSC8, POLG, RAB14, ABCC1, GFUS, NUP133, EXOC7, PDE2A, GOSR1, GAPDH, WDR48, MMAB, AP2M1, PMVK, LMAN1, CDC5L, MAGOH, UGDH, MCM6, ETHE1, CAMK4, CDC42, PSME4, PSENEN, RAD17, MLH3, CTU1, CDK4, GPR83, RICTOR, MAP3K4, HS2ST1, DUSP5

Column: 41598_2019_42025_MOESM5_ESM.csv--KEGG_gene_name_2
Caption: supplementary dataset 3
Genes (654): POLR1H, CCR4, MAP3K13, SH2D3A, PIGQ, UROC1, POLR2D, RPS24, RPS29, AIFM1, UNG, ATP6AP1, SHOC2, MTHFR, RPL35A, SLC10A1, UBE2S, MPDZ, GOLPH3, PEX6, SLC5A6, PDIA4, TSPAN7, STK11, CDC16, RPS15, ATP6V0C, ACOX1, MRPL15, RPL32, LIPE, SLC5A7, REXO1, POLR3A, PIK3C3, ATRX, MAP3K1, PQBP1, EMG1, RPL10, MRPS14, MAP2K3, SAP130, CLTB, XAB2, MRPL4, CAPG, NPLOC4, AADAT, RPL3, RBM25, ATP5PO, LDHD, GMDS, HMGCL, NADSYN1, SLC2A1, TENT4A, FURIN, RPL38, RBM17, ADK, CD37, CLN3, RPL8, ASS1, DUT, EXOSC10, RPS5, HMBS, SIRT6, UBE2L3, BEST2, KAT5, KIDINS220, SF3A2, SKIC2, PSMD3, CD9, ATP5F1C, PABPN1, ATP5PB, AMDHD1, RPLP2, SLC44A1, PLAA, PSMD14, NIPBL, UBE2H, PLA2G10, RAD51C, BTRC, SUMO1, RPL18, CD81, MOCS3, ALYREF, CDK14, SSB, POLR1B, SF3A1, DERA, SF3B4, CAB39, EXOC2, GLS, DOT1L, RPL7A, RAPGEF2, UBR5, MRPL12, RUVBL1, RPE, NUP93, ATP5F1D, PRMT5, GNL2, ADAM17, UBE2J2, MAP2K1, RPS6KA3, B3GALNT1, BCAP31, GK, POLR2I, GNPTG, B3GNT2, NOS1AP, OGA, GATC, CHKA, RPL18A, RCE1, DDX20, VTA1, RBM8A, BIRC6, RUNX2, POLR2K, POLR3H, BRCA2, PIGA, RPL5, VPS36, MED14, RPS18, EPHA4, PIK3R4, PSMC4, ASL, STXBP1, GALM, NUDT12, MGAT2, FABP4, RPS27, MRPS2, FBL, MRPS11, GPR83, RPL11, UBA1, ZMYND10, RPS15A, PAH, POLR2L, UBE2K, CDC23, SLC10A2, IFIH1, HSP90AA1, RPA1, UROD, SELENOS, SNRPD3, SLC5A1, RPL17, ULK1, ARHGDIA, TLX3, ATP6V1E1, PIWIL1, GCAT, LMAN1, SIRT3, SMNDC1, EXOSC2, ADARB1, PAQR7, TXNL4A, RNASEH1, PGS1, CNOT9, NSFL1C, PTPRF, RAB9A, DROSHA, RHO, NADK, UBR4, NEDD4L, IFT57, UPRT, VPS25, PRPF18, NUP107, MRPL14, RPL26, RPL23, AMACR, TDO2, PPEF1, PSMC2, ATP6V0B, RORB, RAD21, TCERG1, GCSH, HNF4G, MRPS12, NUP35, DHX16, TPK1, UQCRC2, RGL1, MRPL23, PAFAH1B1, ETNPPL, RXFP1, RPS26, PDIA6, MAN2B1, MRPL3, CD63, ADSS2, SLC1A2, TRIP10, PXMP4, ERCC4, RNF41, SNRPD1, GTF2E2, TRIM37, RPL6, DTYMK, P4HB, POLR1A, XIAP, PTPA, NAPRT, SF3B2, FAU, ABCD2, RPL13, RPS25, SNRPD2, PWP2, PNPO, POLR2C, YOD1, WASHC5, STUB1, SLC33A1, PPP1R12A, HUWE1, SNRNP200, RPL4, RPL22, GTF2H3, PSPH, OAT, EXOSC4, SNRPE, AMD1, AMT, ATP5F1A, PCSK2, PRPF3, RPL36, KEAP1, PPIL2, ALAS1, NCKAP1, SBDS, AMDHD2, ATM, FMN1, MRPL16, SYVN1, MPI, RPS16, ATP5MG, SEL1L, NUP210, FAN1, RIMS1, CLPP, DYNC2H1, RPL37A, RPN1, SLC3A1, IMPA1, SLC32A1, CHMP6, POLR3K, NPR1, GATB, RPS11, TERT, BHMT2, ENTPD4, MRPL11, SMC3, WDR82, RBKS, PDIA3, RPLP1, HIBADH, DIAPH3, FCF1, LMAN2, EPHA8, CTSV, CAT, STRAP, ESD, SLC15A1, PEX5, RPL39, CERK, RPL23A, CTU2, PIGZ, UROS, GTF2H1, EYA1, RPS7, RPS4X, RPS23, ALDH1L1, ATP5MC1, SCARF2, UBE2D2, CDC5L, ALAD, SCP2, RPS13, MSMO1, WWP1, POLR3B, RPL37, PALS1, CHDH, GALT, TYMS, THRB, CREBBP, MVK, EXOSC8, EXOC7, ABCD3, GFPT1, SF3A3, CTPS1, RPS19, NCOR1, NCBP2, MAGI1, MRPS18B, APBB1IP, RPS2, PSEN1, RBPJ, RPL9, POU3F3, BECN1, EXOSC9, SLC18A3, PPAT, UPF2, VIP, RPL34, WDR75, CNOT2, RPS3A, PFAS, RPL30, MCM4, GLUL, MRPL28, RPS14, RPS8, ATP6V0E1, XRCC5, EXOSC6, IFI30, BMI1, MFSD8, UNC13B, FOXA2, RPL29, ATP4B, ATP5F1B, VCP, DHX38, ENAH, PISD, NR4A2, CNOT1, SETD2, EXOSC7, TRPA1, SKIC8, CNOT4, XYLB, ATXN3, MAPT, PHGDH, RPS28, RIMS2, ERCC5, MCM7, MCM5, GTF2A2, POLR1C, RPS20, MRPL19, ATP6V1D, SNF8, UBXN6, PNPLA2, CDA, GTF2H4, MAP2K4, MAP2K5, ERCC3, CDC27, RXRA, UTY, PYM1, GTF2A1, DKC1, POLR2A, CNOT3, MAP2K2, MRPL13, ARHGEF7, MRPL2, RPL24, NAE1, UBA52, PRLHR, LRP1, PPP3R1, RPS10, EXOC4, UQCRC1, RAB4A, IDH2, RPL21, MARCHF6, SRM, SLC25A10, MANBA, RPS9, LDLRAP1, CDS1, ABCD4, WDR3, MRPL22, SMG6, PTPN2, MTREX, DHX15, BCO1, RPL13A, NHP2, RPLP0, RAPGEF4, XRCC6, SYNGAP1, MRPL18, NGLY1, INPP5D, RPS3, PIGC, RPL27, BCR, GSS, RPS12, XPO1, ASPSCR1, PDCD6IP, RPS6, CTTN, DPP6, ADH5, GLB1, RPS21, SAE1, SF3B1, SNRNP40, NFS1, PIKFYVE, DAD1, RCAN1, TLX2, GTF2F1, GTF2B, QPRT, NUDT21, MTOR, PSMC5, ASNS, UPF1, FECH, GNPDA1, POLR2H, RPL31, RPL7, RAD17, RPL15, RPL19, SLC11A1, ODC1, MCRS1, RPL10A, FBXW7, SLC30A1, MTAP, GTF2H2, SNUPN, SEPTIN5, GSTZ1, RPL12, AMFR, ADSL, GRAP2, MRPS5, MAP2K7, SMG7, POLR2F, PPM1D, WASHC4, MTR, RPS17, GNPNAT1, ATP6V1F, QRSL1, MAP4K4, KRAS, DHX8, STK3, WBP11, SNW1, RPN2, TGFBR1, RPA2, SRRM1, MRPS7, LIMD1, BACH1, NOP10, GALE, OTUD5, ERCC8, RUFY1, MRPS21, ATP4A, ST14, CRNKL1, POLR2B, SLC27A1, RUNX1T1, MRPS16, ALDH18A1, NCBP1, ETNK1, WDR48, FEN1, GTF2F2, MRPS10, CTU1, EIF1, HEATR1, AFDN, ACIN1, CDC40, MRPL24, ONECUT1, WDR36, CDC34, SIRT1, SLC9A3, SEC63, CHMP3, PRPF19, UBE2I, TRIT1, ZFYVE9, CLPX, UBA3, UBE2M, STX12, RPSA, SREBF1, ACVR1, MECR, PEX2, RPL35, POLR2E, MAP3K4, GNL3, RPL14, RPL27A, SLC9A1, GAR1, MRPL20, SNAI2, MRPS9, TBL3, PSAT1, RASSF5, ERCC2, CBS, PTPN1, PSMC1, GPT, HMMR, TDG, HAL, RPS27A, HSPD1, SDHC, SLC22A7, HNRNPUL1, NGEF, FARP2, POLR2G, GMPS, CALB1, HDDC3, SLC2A5, RPL36A, ADA, ADAR, EGFR, POLR2J, STAMBP, TYMP, PREB, MAP3K3, SLC40A1, UBE2J1
